Paper: PMC7252184
Source: Rummagene, which extracts columns of genes from supplementary tables. Genes are given as human symbols even where the study used another organism, and not in the table's order.

Column: main.nxml--Gene
Caption: File 1. Network analysis identified as the top hub genes, MX1, IL8 and IFITM1 (**Table 1**)  Network analysis with the top 50 genes ranked based on the degree of distributionMX1IL8IFITM1IFI44LCXCL1CXCL2S100A8IRF7IFI27OAS1IL1BIL6TNFAIP3ICAM1XAF1MX2CXCL3IRF9OAS2BST2IFI6S100A9BIRC3CCL20CXCL6OAS3S100A12PI3KRT6BTNFAIP2TNFBCL2A1CXCL5S100A7MMP9SAA1HBEGFEPSTI1CSF3MAFFCFBPDZK1IP1IL32LIFC3IL1AINHBAICAM2STAT5A
Genes (49): BCL2A1, BIRC3, BST2, C3, CCL20, CFB, CSF3, CXCL1, CXCL2, CXCL3, CXCL5, CXCL6, CXCL8, EPSTI1, HBEGF, ICAM1, ICAM2, IFI27, IFI44L, IFI6, IFITM1, IL1A, IL1B, IL32, IL6, INHBA, IRF7, IRF9, KRT6B, LIF, MAFF, MMP9, MX1, MX2, OAS1, OAS2, OAS3, PDZK1IP1, PI3, S100A12, S100A7, S100A8, S100A9, SAA1, STAT5A, TNF, TNFAIP2, TNFAIP3, XAF1
